Paper: PMC5042019
Gene lists read by software from the paper's tables and supplementary files (Rummagene). Names were converted to human gene symbols, whatever the organism studied; row order is not kept.

Column: oncotarget-07-26844.nxml--Gene_name
Caption: and normalized against β-actin. The gene-specific primers used in RT-qPCR were listed in Table **1**  Primers for RT-qPCR in this studyDEKE-cadherinCDK1CDK2CDK4PCNAβ-actin
Genes (5): CDK1, CDK2, CDK4, DEK, PCNA
